Source: Rummagene, which extracts columns of genes from supplementary tables. Genes are given as human symbols even where the study used another organism, and not in the table's order.

Genes (6): IL6 LAMC3 TFAP2C TM4SF4 UGT1A6 UGT1A8
Column: srep32584.nxml--Gene
Caption: more often in the high than the low coherence group of pediatric IBD patients (**Table 1**)  Genes expressed saliently at significantly different proportions in low and high coherence expression profiles (IBD patients only)low coherence (n = 52)UGT1A8UGT1A6TM4SF4IL6C9orf71 (TMEM252)LAMC3TFAP2C

Paper: PMC5009330
